Source: Rummagene, which extracts columns of genes from supplementary tables. Genes are given as human symbols even where the study used another organism, and not in the table's order.

Genes (94): ACTR1A ALOX12 AMPD2 APPL2 ARCN1 ARHGAP18 ARHGAP6 BANK1 BIN2 CAPN1 CAVIN2 CIRBP CKAP5 CNN2 CNST CORO1B CRKL CSRP1 CTTN CYFIP1 DNM1L DSTN EEF1G EHD1 EHD3 FERMT3 FHL1 FHOD1 GRIPAP1 GSTK1 GTPBP2 GUCY1A1 GUCY1B1 ILK INF2 IQGAP2 KIF2A LDLRAP1 LIMD1 LIMS1 LRBA MAPK14 MAPRE2 MYL9 MYLK NAP1L1 NEXN NHLRC2 NPTX2 PARVB PDE3A PDLIM1 PDLIM5 PDXDC1 PFKP PLEK PRKACB PRUNE1 RABEP2 RABGAP1 RASA3 RASGRP2 RHEB ROCK2 RSU1 SEPTIN6 SH3GL1 SKAP2 STK24 TAGLN2 TAOK1 TDRP TFAP2E TJP2 TLN1 TNIK TNS1 TPM1 TPM2 TPM4 TUBA1C TUBA4A TUBA8 TUBB TUBB1 TUBB4B UBA7 UBASH3B UFD1 UNC13D VCL VPS37B WDR44 YWHAZ
Column: 41598_2024_71717_MOESM2_ESM.docx-0-GN

Genes (23): AMBP BANK1 CIRBP CRKL DNM1L FHOD1 GSTK1 GTPBP2 GUCY1B1 MAPRE2 RABGAP1 RHEB ROCK2 SKAP2 TAOK1 TUBA1C TUBA4A TUBB1 TUBB4B UFD1 UNC13D WDR44 YWHAZ
Column: 41598_2024_71717_MOESM2_ESM.docx-1-Protein

Genes (16): AMBP CIRBP CRKL DNM1L GTPBP2 RABGAP1 RHEB SKAP2 TAOK1 TUBA4A TUBB1 TUBB4B UFD1 UNC13D WDR44 YWHAZ
Column: 41598_2024_71717_MOESM2_ESM.docx-2-Protein

Paper: PMC11379901
